Paper: PMC3573857
Source: Rummagene, which extracts columns of genes from supplementary tables. Genes are given as human symbols even where the study used another organism, and not in the table's order.

Column: v1.xml-Table_1-Unnamed_0
Genes (7): CELA2A, CELA3A, CELA3B, CTRB1, CTRB2, CTRC, CTRL
